Source: Rummagene, which extracts columns of genes from supplementary tables. Genes are given as human symbols even where the study used another organism, and not in the table's order.

Genes (10): DNMT3A, DOT1L, CDYL, BRD1, CARM1, KMT5A, PRMT5, HDAC2, SP140, BRPF3
Column: oncotarget-09-19079.nxml--A
Caption: P value < 0.05 in both cohorts (Figure 1, Supplementary Figure 1 and Table **1A**)  Cox univariate and multivariate analyses of overall survival in patients with diffuse large B-cell lymphoma (Lenz R-CHOP cohort, n = 233)Epigenetic regulatorBRD1BRPF3CARM1CDYLDNMT3ADOT1LHDAC2PRMT5SETD8SP140

Paper: PMC5922379
